Gene lists read by software from the paper's tables and supplementary files (Rummagene). Names were converted to human gene symbols, whatever the organism studied; row order is not kept.

Genes (26): AHCYL2 C8orf33 COMMD5 COPG2 CPSF1 CYC1 DGAT1 ELAVL2 GRINA HSF1 JRK KLHDC10 KLHL9 MAF1 MKLN1 PSCA RECQL4 RPL8 STRIP2 TIGD5 TNPO3 VPS28 ZC3H3 ZC3HC1 ZNF517 ZNF707
Column: mmc2.xlsx-Sheet1-Table_S2_Literature_evaluations_for_the_driver_genes_identified_in_LGG
Caption: driver genes were reported to play important cancer-associated functions in vivo or in vitro (**Table S2**)  Table S2. Literature Evaluations for the Driver Genes Identified in LGG

Paper: PMC7358224
